Source: Rummagene, which extracts columns of genes from supplementary tables. Genes are given as human symbols even where the study used another organism, and not in the table's order.

Genes (18): AFDN ALMS1 BCORL1 CUL1 DNAH3 DNMT3A ENDOU GBE1 IDH2 KIF5B MTOR NRAS NSD2 PCDH15 TENM3 TET2 TTN ZNF517
Column: v1.xml-Table_1-Gene

Paper: PMC9420557
